Paper: PMC10173440
Gene lists read by software from the paper's tables and supplementary files (Rummagene). Names were converted to human gene symbols, whatever the organism studied; row order is not kept.

Column: ao3c00678.nxml--gene_name
Caption: ADAM9, ITGAV, PCCB, and TGFBR2 (Figure 4). Their functions and activities are demonstrated in **Table 3**  Functions and Activities of the Five Proteins Altered by tRES+HESPACVRL1ADAM9ITGAVPCCBTGFBR2
Genes (5): ACVRL1, ADAM9, ITGAV, PCCB, TGFBR2
